Paper: PMC7143619
Gene lists read by software from the paper's tables and supplementary files (Rummagene). Names were converted to human gene symbols, whatever the organism studied; row order is not kept.

Column: marinedrugs-18-00155.nxml--Percentage_of_Cells_Expressing_Markers
Caption: an increase in CD83 (p < 0.01) confirms the differentiation of cells into DCs (**Table 1**)  The effect of fucoidans from F. evanescens on the immunophenotype of dendritic cells generated from the bone marrow of BALB/c miceF1CD34CD83CD14CD11cCD38CD80CD86MHC-II
Genes (6): CD80, CD86, CD34, CD14, CD38, CD83
